Paper: PMC12192713
Gene lists read by software from the paper's tables and supplementary files (Rummagene). Names were converted to human gene symbols, whatever the organism studied; row order is not kept.

Column: genes-16-00715.nxml-Table_A3-Cluster
Genes (6): C2, C3, C4A, C5, C6, C7

Column: genes-16-00715.nxml-Table_A4-Gene_Symbol
Genes (13): C3, CCL2, CD1B, CD209, CXCL10, HLA-DQA1, HP, PSMB9, RPL17, SETMAR, SLC11A1, TMED9, TRAT1

Column: genes-16-00715.nxml-Table_A5-Gene
Genes (13): CCL2, CD1B, CD209, CXCL10, HLA-DQA1, PSMB9, RPL17, SETMAR, SLC11A1, TIRAP, TMED9, TNF, TRAT1
